Paper: PMC7976570
Source: Rummagene, which extracts columns of genes from supplementary tables. Genes are given as human symbols even where the study used another organism, and not in the table's order.

Column: ijmsv18p1670s1.xlsx-SI_Table_7-GeneID
Caption: Supplementary tables  Click here for additional data file
Genes (1513): GIT2, PPARG, FBXL5, GPR22, C6orf163, N4BP2L2, CMPK2, GCK, ANTXR1, AQP5, AGO3, DDX50, TMEM92, PRR4, NTNG1, ENGASE, HIVEP2, CCT8L2, MAP3K3, AMN1, ZNF439, PGBD5, KDM4C, ZNF385D, LRRCC1, PDZD9, CASP10, RGPD3, ATP6V0D1, UTP14C, SPESP1, AKIRIN1, SNRNP40, NDST1, SPAG16, MRGPRF, TOB1, P3H2, PDE10A, PLOD3, ZNF208, NARF, FNIP2, LRRC23, IGF2BP1, MAD2L2, RAB11FIP2, PEDS1-UBE2V1, PJA2, AREL1, PARD3B, KLF3, NDRG1, SORT1, ENAM, UGGT2, AIDA, CYC1, MTCL3, ANKLE2, IFT46, RABL2A, MT1E, CCL18, AKNAD1, FAM107A, ISY1, TMC5, HAUS3, KIAA0319, SPEF2, IFT20, LRRC8C, SGK1, PHF14, MRPL34, B9D1, C17orf78, ZNF808, STAB1, CFAP20, CHSY1, GAS2L3, TCAF2, CDON, ACP4, SOD2, BCLAF1, CLTA, RMI2, ACADVL, DDTL, OR2V2, RFC3, ZFP30, TTLL2, TYW1B, ATP6AP1, TMED4, PCDH19, AFG1L, PRAMEF26, MTFR2, DIP2A, VEPH1, ERICH3, TMSB4X, AGO4, GRB2, TSSK4, HLA-DOB, C19orf38, CEP128, ERLIN1, ANKRD30A, RAB1A, RYBP, C8orf33, DCTN6, TMEM231, RPL39, SKP1, FBXW8, SLC36A3, FIBP, EFCAB6, ATP6V1E2, LRP12, SPATA6, GTF2F2, LITAF, RAG1, WIPI1, KCNS1, ZNF250, ZNF772, TRAF7, NELFCD, EFCAB5, RTTN, CTSS, ABT1, UGP2, CDH11, TSN, PGBD4, YIPF1, BTNL8, CIT, VAMP3, KIAA1958, TSTD2, PRKAR1B, FHIP2A, EOGT, BRINP3, PAK5, EYA1, MIS12, ATAD5, OR6M1, SPACA9, HOXC4, BRK1, PRSS54, TMEM225B, PDE7A, TFCP2L1, DHFR2, MINDY4, GFRA2, SLC25A35, CCDC134, H2BC11, PPFIBP1, ATP8A2, ROGDI, SNX9, CTTNBP2, NPFFR2, MEDAG, CCDC93, CCZ1, CDHR4, TUBB8, DDX39B, PCF11, CCDC88C, DIAPH2, LPCAT3, TGOLN2, TEDC1, XKR4, ZNF83, JKAMP, PAFAH1B2, PARP6, ARMC1, IL1A, ESAM, VKORC1L1, ZBTB2, MCRS1, SLC2A9, PMM2, ID3, SLC35A4, DIP2B, LZTFL1, CHRM1, PPP4R2, N4BP2, ZMYM6, CFAP97, MALL, MED9, AHCTF1, GSTM5, EIF3L, ARMC3, RSPH14, INTS9, IFNL4, STMP1, FOXN4, KARS1, PSEN1, HMGN2, EFCAB13, SRBD1, AHCYL1, TCP11, ZDHHC14, PPP6C, MYH15, PRKCI, NUPR2, RGPD2, SLC44A5, ZNF416, FYTTD1, MLLT10, SLC35A5, LRRK1, NIPSNAP1, RFESD, ZBTB3, BPIFA3, NPAS3, HMGB3, TTLL5, SAMD11, EPM2AIP1, AXDND1, CEP112, COPS7B, CNOT6, METAP2, ZNF248, DYRK1A, HOXD9, ZNF705B, CYB5R2, ARID4A, ZFYVE16, MLST8, PRR5-ARHGAP8, HOXA1, DEPDC7, SLC8A1, NOL7, KLF10, MKS1, KHDC4, SAV1, SLC39A3, ARL2BP, UBA52, LIG4, ISY1-RAB43, PDS5B, SIDT1, SLCO3A1, GLRX3, EIF5B, RAD51D, GCNT7, MRPL30, GAS2, TRAF5, DLL4, DTWD1, CNTLN, NBPF12, CD46, RPL14, ABCB1, PCDHB13, CSNK2A2, C3, TUBA1C, DUSP21, CCDC110, PRKCH, FGF11, NAALAD2, PLCB4, LANCL1, OR4N4, FBXO22, CDKN3, YME1L1, SRSF11, TTC7B, PRR18, TPK1, LIN52, DNAJC5, MACF1, RAB15, ABHD12, SNW1, GSK3B, SYNE1, INPP1, RAB21, ORC1, ANXA2R, KCNC2, MYO1E, ZNF160, TAPBP, MORC1, CDH26, PAFAH1B3, EIF5AL1, TSPYL5, CSTF1, PFKM, JMJD7-PLA2G4B, SPATA12, KCNH7, TYMP, SNX30, SLC25A1, LIMS2, ZBTB1, CAPZA3, BST1, NDUFA13, TASP1, PTPRB, SPIDR, RMDN2, LPAR3, ZNF226, CMTM2, PSAP, CSNK1G1, ARHGEF40, TNFSF14, TACR1, BTBD8, TFAP2A, GBF1, SQOR, PRRC1, GLIPR1, RPS8, ELK1, PPP4R3B, SLC6A12, MIEF2, LHFPL6, TBC1D21, LCN2, AUNIP, KAT2A, H3-3B, MTPAP, SCN5A, NMD3, COPS3, ZC3H11D, TLR1, SCN10A, KCNS2, TRIM61, GRIA4, ZNF552, FNDC3B, LAMA4, NLRP11, BET1, CHD1, CFAP43, PSD2, SLC30A6, TGFB2, ZNF800, SERINC3, KLF15, CHUK, IGDCC4, KCNE1, FOXP1, USP39, BAALC, LPXN, YJEFN3, ARHGAP11A, SLC7A9, NDST3, PLEKHM3, RXFP2, DIS3L2, STK32A, TTI1, ZNF383, KRTAP17-1, C6orf136, CLCNKA, RNASE11, PRRX2, CLEC18B, RYR2, PRDM7, NAPA, FABP3, HSP90AA1, PIK3C2A, PPP2R5E, H2BC1, LRRC37A2, GPR173, DRD2, DDX46, SCAMP5, TMEM245, GCC1, RPS25, BNIPL, CNR1, UBE2D2, ABCA12, ADGRB3, FOXK2, G3BP1, APTX, COMMD3, CCDC170, PPP2R2B, LRRC43, FAM169A, PXYLP1, CHCT1, SETD3, HNRNPCL2, TRPV4, KIF1B, CDC123, GOSR2, LRRIQ4, HMGXB4, NRXN1, FSIP2, TMEM164, AMY2B, SEMA4G, RUMY1, AMT, ITGB1BP1, KIN, EQTN, PRH1, ZNF816, BBS7, PRTG, IFT38, GNG3, C1QTNF1, PARN, TMEM198, CSE1L, STAT2, ARSB, UBR3, MTG1, CPLX3, RANBP2, TMSB10, AAR2, MIB1, TESC, TMEM14B, XPNPEP3, KCTD3, PAPPA2, ZNF587B, EDEM3, YKT6, SERTAD3, MRAS, NGLY1, ANLN, STUM, SUZ12, BRI3, POC1B, HEMGN, DAXX, PITPNB, INTS12, RFX4, TJP2, SUPV3L1, MICOS10, TOPORS, CNNM2, MPZL2, KCNT2, SP3, SELENOI, MS4A6E, C4orf17, PXT1, TRIM71, ZNF490, PIAS2, ASCC1, SLC38A3, IL4I1, ABHD5, IQGAP2, FKBP3, ELOF1, NDUFS1, ARL4A, PCSK2, ACVR1B, MB, RYK, ULK1, DHX29, CLCN3, LRRC37A, SOX5, TTPAL, PCDHB11, FAHD1, ZNF845, RNF183, RAB6C, ZDHHC16, NIPSNAP2, KLHL42, CPT2, HSPA5, GLO1, NFE2L2, PFN2, ZBP1, TRIM54, PIKFYVE, METRNL, ZNF853, CNOT4, XRRA1, TLR3, TBC1D25, FZD6, GFY, SKAP2, GPR55, SMCHD1, PROP1, HNRNPA2B1, TMEM79, NUP210L, NCAPG, MYL6B, ENTHD1, TPTEP2-CSNK1E, ERGIC2, CHRNE, PACC1, STX6, RABGAP1L, SVEP1, C22orf31, BEST3, ORM2, ERLEC1, TMED10, CTAGE6, BEND2, RAB22A, GRHPR, ANKHD1-EIF4EBP3, TRMT11, AKT3, CDC20B, KIAA0232, CCDC82, TMEM216, SF3B2, ATP6V1H, PXK, TENT5A, MALRD1, ELP2, GP1BA, NUP153, CYP4F8, OPN4, PYCR2, BMS1, PLD3, CORIN, POLR2J, UBE4A, FOCAD, OR4K14, VPS28, LPAR1, PFDN5, CHRNA10, VWA5A, INPP4B, INSM1, SUSD1, GCN1, SERPINA1, TSPAN9, NLRP2, PRUNE1, KCTD17, IGSF10, SHKBP1, TCFL5, MAP2K2, ZNF251, TBCEL, MOCS3, FAM234A, NTAN1, XPO5, ZFAND4, MCRIP2, RTN4RL2, MGAT2, TTC4, TRIM51, PCYT2, PRKDC, CCDC191, DCP1A, LRP6, POT1, NSUN2, DDI2, TEX15, ABHD2, FRYL, SLC10A6, ZNF791, DYNLT1, TPP2, MECOM, NALF2, EVL, WDR11, WDR7, NIPBL, SMAD6, CLCNKB, RPS4X, NWD2, ARMH2, POLD2, RNASEK, MTG2, RGS9BP, TMEM234, NOMO3, MICU1, ILF2, H2BC5, PAIP1, OR11G2, TOP6BL, TTL, PSMD8, DQX1, CCPG1, ZNF141, GPATCH4, SLC22A16, FIP1L1, UCK2, KIT, TAGLN2, CCP110, ZNF8, MAPK13, TSNAX, SETMAR, ZC2HC1A, TMCC1, PAPOLG, ZNF197, AP3S1, UBXN10, KCTD14, SLC25A38, TEKT3, ZG16B, NADK, POU3F1, RFWD3, PDLIM4, ZNF44, NSD1, FAM135B, KIAA2012, RBL2, OR2A4, USP44, LRRC52, ZNF280B, DENND4C, ZNF653, HSF5, S100PBP, EIF3J, KLHL2, CHEK1, COPA, FAM117B, H3-4, CRYBG3, STAU1, MCM2, MRGBP, RGPD5, SMARCE1, KCNJ6, CUL9, CHRDL2, SYPL1, APAF1, PTGR2, KCNMB2, MKKS, CENPU, MKLN1, SPATA31G1, PLAT, GAN, C2CD5, REDIC1, OR4K15, ZNF875, INSIG1, KLHL41, NWD1, MITD1, GID8, RPL7A, PCYOX1L, THOC6, SLC2A14, PCDHB12, ADPRH, BCL2L14, SNX14, CEACAM16, ADAMTS9, TNIK, ASCC3, AKTIP, DENND5B, GALNT5, DDX3Y, ERGIC1, GK5, CRBN, PACSIN1, CASP2, PDLIM5, OR56A4, WDPCP, RLIM, YPEL2, C9orf153, PJA1, SLF2, HERPUD1, NPEPL1, B3GALNT2, MSL2, ZEB1, ARL2, CATSPER3, SEC24B, VDAC2, CDR2, INHBC, KCTD19, COP1, KNTC1, SFMBT1, SUCLG2, LEPROTL1, GRK4, PARP4, MAP4K1, RNF187, SPDL1, STIP1, NFAT5, ACER1, RACGAP1, TEKTL1, DVL1, PRKRIP1, GUK1, COL6A3, RNF139, RANBP17, ADM5, ACMSD, MORF4L1, SLA, EIF1, SS18, DAB2, KIAA0408, VPS39, DGCR6L, ATP6V1G1, EIF4E2, PGA3, F2R, OR2H2, UQCRB, TTF2, FMO5, INO80C, CDK17, RING1, RSU1, TAX1BP1, CCDC14, RNMT, SLC35G2, MZT2B, SYF2, SAP130, SNAP91, BUB1B-PAK6, MAP2K4, F11R, DNAH8, DNAAF2, DHX36, CEP192, GPX2, TMEM267, PODXL2, CCDC171, PKMYT1, ELF2, CPNE9, HELZ, NEDD1, PEX1, TRIM59, METTL1, LPAR6, NCOA1, LAMA2, ARNT, SLC15A2, FANCD2OS, ZSWIM5, RTEL1, COX6B2, ZC3HAV1, SAYSD1, EMSY, PPTC7, MINAR1, HADHB, LSM4, WTIP, SPECC1, CNOT1, ATP2B2, SEC23A, ZNF257, MAGI3, DLG1, BAD, FAM217A, COPRS, DEUP1, MAP3K7CL, FPR2, KIF14, RBM39, ANKRD62, PUM2, LMNTD1, EPB41L5, ICOSLG, SLC39A10, GPR18, CLPX, MTCH2, SMIM2, MIMS1, ZNF440, PIP4K2A, TTLL1, RRP12, CNGA2, ZC3HC1, EML5, MEF2B, BMERB1, CIAPIN1, MBD3, TUSC3, ERRFI1, TMEM165, TMEM51, ZNF600, CD52, CARF, CHPF, LYPD4, SPTSSB, ZNF789, ACKR1, GTF2IRD2B, RNASEH2B, STK38, MRPS31, RPL37, UBTFL1, RANGRF, DAP, TNFAIP3, WRN, CCDC144A, DCDC1, IPPK, TAB2, DOCK1, FAM13A, A2ML1, TSBP1, COPS7A, PTPN1, TTC28, GPR85, DENND2D, TBC1D12, RASSF8, FNTA, LTN1, MAT2B, XRCC2, L3HYPDH, BAZ2B, WWP1, EDC4, DST, ASXL2, ZNF608, SLC9B1, SLC22A15, CCDC71L, ELAVL4, LRP2BP, ZC3H7A, ARL8A, EHBP1, FAM20A, UBE2F, IL19, SPRED1, BMP1, GNG5, PTPRJ, ZC3H11A, RNASEH1, CCDC169, ZNF732, RGS2, SAMD8, C1RL, PRKRA, TMEM44, OR7E24, PCDHB8, TC2N, MTPN, TYMS, MYO1B, TMEM71, ZNF479, ATAD2, OLFM2, MAZ, SLC20A2, TAOK3, RGL4, GPR108, USP4, IMPG1, TAS1R2, FYB1, OSBPL11, CCSER1, RAN, POLR1H, SSU72, TMEM39B, ALDH18A1, SMIM14, TAGAP, VIRMA, KIAA1143, NOXRED1, MAGI1, COL21A1, ADGRL2, CCNB1, TMC2, CREB1, TCERG1L, NOD1, ATP13A3, TEK, RALB, ZKSCAN8, AGBL3, OVOL2, ITSN1, DHRS4, NTRK2, EIF3CL, TAS2R4, ZNF506, C4orf46, ARCN1, SPATA31H1, PTGES3L, RALGPS2, ELP5, IFT52, INTU, CASC3, NUB1, ELAVL2, MCM9, GBP5, SLC12A5, MYO3A, PSMD2, SGPL1, STARD13, CSNK2A3, TSLIG2, CTAGE1, DNASE2, NR1H3, SYNE2, ZNF362, LAMC1, CABS1, PTCHD1, SIL1, FANCL, SLC30A9, DPP8, CFAP92, UBE3C, SPATA22, ZGRF1, RIPK2, SCX, AFF4, LMAN2L, GPBP1L1, VPS52, MYH7, TRIO, CSTPP1, CYS1, RILPL2, FUT7, HABP2, STAG1, DNAI1, SLC43A3, GTF2H4, WDR31, PIK3R4, DROSHA, NUCB2, ADIPOR2, TSHR, PAQR5, TDRD1, FNDC5, MUSK, MYLK3, FZD4, MAFF, WDR70, ZNF638, FNDC3A, ZBTB9, GABARAPL1, ATP11C, GCNT1, DPYD, DYNC2LI1, CNBD2, ANGPT2, TP53TG3D, BTD, OR51T1, AP1M1, CCNB3, DCAF16, RHBG, OAZ3, RIMOC1, USP17L15, ESR2, MSANTD1, ILKAP, ZNF10, NEK5, LILRA4, NFRKB, S1PR3, GCAT, GABARAP, YRDC, SYCP2, ENKUR, CLK4, INTS4, UQCRH, LRRC61, NXPE1, FFAR3, DHX8, NTM, CNOT10, GDI1, ANP32E, RAB9B, ZNF232, CIMIP2C, FAM89B, SLC30A3, EPOR, MUC17, MEIOB, CD2BP2, NDUFS8, WFDC5, STPG1, SMIM22, POLR2K, GPR68, CERS6, GPS2, OR4C15, TJP1, DYNC2H1, MLLT11, CDKAL1, MAK, HMGCR, ADAMTS6, C9orf43, SACS, UQCRC2, RPS6KA5, GPHRB, CXCR4, NUTM2A, CLDN12, TMEM18, DZANK1, ERCC6, POGLUT1, WAPL, ANAPC15, PTPRK, FRG2C, MRGPRE, PLA2G10, METTL2A, CXorf66, CNTFR, ANO6, JMJD4, JAK2, C1orf159, NUP160, ADTRP, ZNF148, NUDT6, RAPGEF2, AVEN, NUP43, CCDC158, GOT2, ZBTB8A, C16orf78, GEN1, GBP1, DHX9, PTPN4, USP17L17, TRIM35, NUP35, FBXW11, ZBTB43, FAM47C, ZDHHC6, CAMK2N2, TMEM161B, RICTOR, SLTM, ODF1, CCNJL, BDH2, RPL8, EFCAB11, PCK2, SCP2D1, MIA3, SOCS5, MRC1, ADIPOR1, SH3GL2, TSPAN3, EIF3M, KIAA0825, FAM135A, ZNF528, APCDD1, OR1N2, CTSF, FCGR2A, RAD52, OR2J3, CCT6A, RFX2, SLC25A52, SUN3, MPDZ, TBCK, BDP1, NEK1, NOVA1, RGPD4, COL1A2, UTRN, OXGR1, KCNIP4, CRK, UBALD1, AKAP10, TARS3, GTF2IRD2, LRTM3, PPP3CC, NUCLEOLIN, USF1, CFAP141, TMEM214, SPPL3, CDC50A, ARL11, TRIT1, PDXK, ADCK5, DONSON, CHRM2, TXNL4B, POLL, PABPC1, LRATD2, PRP4K, TRANK1, ILDR2, ETV4, KLHL20, IK, CERT1, TAF1C, WDR62, SMARCC1, MFN2, DMC1, HPSE2, CCDC138, ZNF574, ASB13, RNF8, COPS5, USP17L1, PTPRA, ZKSCAN7, ZC3H14, SCAMP3, SLC25A40, SLC5A9, TMEM183A, MAVS, SLC9A4, AP3M1, KRT38, TBC1D14, SAXO1, L3MBTL4, TRPM6, LCP2, PRR5L, YWHAQ, SAMD4B, RNF6, LRRC70, MPHOSPH9, SNTN, POLR2B, PDK3, C2orf69, UBXN7, DGKI, HECW1, NAIP, DIRAS3, BDNF, KICS2, VPS25, EEFSEC, C3orf80, PTH2R, PANX3, FGF7, SETX, KANSL2, ARMC8, FKBP7, RASAL2, ADIG, AK9, BTBD7, CD180, TSPAN6, GJA10, COL4A4, CLSTN3, ATG7, FAM110A, WARS1, OR6P1, KRTDAP, RALGAPA2, TLR7, TEX36, KANSL1L, GDPD3, ALG9, KDM7A, CEP70, PTDSS2, THAP6, GLB1, NR1D2, CLEC2D, ENOSF1, NUP155, ZNF510, PPP1R14B, CFAP97D1, RB1, CARMIL1, PTPRT, PIAS4, ULBP2, CPSF6, NDUFV3, GRK7, CES2, NDFIP2, ZNF154, VCY1B, SLC7A7, TMEM210, USP16, CYB5R4, EZH2, BABAM2, NOC2L, ZNF184, PPEF1, PASK, FLT3, GSAP, DCDC2, ZNF783, KRT6B, MYOM1, PCID2, SLC7A6, CACNA1S, BANF2, SNX13, DCAF4L2, EIF3G, CEP85, ZNF93, SPATA6L, C5orf15, MEIOC, CPSF7, THTPA, GOLGA8B, CCT3, CAMK2N1, SLC7A13, ACER2, TMEM38B, TPST1, SGO2, CCDC62, RCBTB2, NUFIP2, PSME3IP1, ATMIN, ATP6V0A1, PIGS, SUMF1, UBE2J1, ADAM10, PLK1, C18orf54, FGF14, CENPC, FES, TBC1D31, TECPR1, ZIK1, MLKL, OR1L1, FAM20B, PRKD3, HINT1, CTNNA2, GPR151, TENM3, KCNA10, CBR4, CCDC127, DALRD3, PRDX6, CEP72, SMARCA2, DNAH6, ZNF57, PPP6R3, SPECC1L, CIBAR1, MYOC, GNL2, CRB1, SIGLEC5, GINM1, SLC37A3, FAXDC2, MGAT5, RNFT2, HNRNPD, PLCL1, ACTR5, HGSNAT, POLB, CATSPER2, PCDHGA2, VTCN1, UBR1, STK33, NSF, ATP2A1, OR14J1, EXOC6, KLHL8, SLC43A1, TERF2, MYO9A, ZNF385B

Column: ijmsv18p1670s1.xlsx-SI_Table_8-GeneID
Caption: Supplementary tables  Click here for additional data file
Genes (647): VTN, STAT6, BCL3, SH3RF1, ARID3A, UNC5C, NFYC, TRIM46, MYOCD, OR2L3, TMPRSS13, GPR183, STH, GAREM2, PITX3, NLRP4, NPIPA7, SCML4, COL22A1, PIH1D1, TAS2R60, HEMK1, AGRN, FBRS, SH3TC2, GRM2, APCDD1L, SMARCAD1, KIF13B, PRSS8, SLC6A7, ASIC1, FABP5, ITGA2B, PPP1CB, SESTD1, SPTBN5, EEIG1, IL36RN, PPM1F, NAPEPLD, AGTRAP, TNFRSF10D, SDHC, LMTK1, RESF1, OR5J2, HSPBP1, ARHGEF4, PRPSAP1, DTX2, HEXIM1, GTF3C6, RPS13, PREX1, RAPH1, LZTS2, TTYH1, DNAJB4, CSTB, FOXD3, TGFA, WNK2, STK32C, MAN2B1, SFI1, PSMD1, THAP7, ERICH4, CYB5R3, SLC67A1, CCDC85C, BCL7B, TRMT44, THEMIS2, PALD1, PLA2G4B, ANP32A, KRT81, ZNF586, NUTM1, NXF1, CSNK2B, LZTR1, RELA, CREBZF, MACROH2A2, RNPEPL1, ALDH5A1, FAM120A, NIBAN3, PCYT1A, TMEM191C, LRFN3, ZNF227, GALNT12, POLD1, UGT8, ADGRG5, PSMD9, DEPDC1B, PRB2, GLB1L2, AOX1, VARS1, PFAS, CXCL9, SPAG4, ARL6IP6, SGTA, PABPC4, BRSK1, SLC16A8, GLRX, ARRDC4, TLX3, GPD1, ATP8B1, KIF19, TYW2, KNOP1, APOOL, GDI2, RCL1, MCM3AP, TRPM8, TCEA1, TRIM17, TWF2, PI4K2A, ZNF831, EPHA2, USP36, IL20RB, SLC5A10, SLC26A7, SSBP4, GDF5, KRTAP5-10, SLC35D2, GPC6, ZNF683, MLLT1, FBXL16, TRAF6, PRDM11, UBE2S, PELI3, SH3BP2, FRS2, TSPAN14, ATP6V0C, CSDC2, MSI1, SORL1, MDGA2, CRYAA, PTS, PRDM6, RRP1, HEPACAM2, SLC17A7, RNF185, ROBO4, PIK3R5, OR2T8, RPS26, PPP1R9A, CAPN15, BRD4, LACTB, PTPRE, ENTPD6, XAB2, BCAM, RIOK1, ADAP1, IGSF1, NPIPB4, CXCL12, CEMIP, TBL3, PARP10, PNPLA1, TRPM5, TKTL2, IRGM, SCLY, NEDD4, CBARP, DKK3, PCGF6, CEP120, PRRT1, SLA2, WDR25, NIPSNAP3B, GTF3C1, RHOD, SPRY3, OR9Q1, GAGE8, GET1-SH3BGR, ERF, PHGDH, SLC29A1, FADS6, UNC13D, CPEB2, SAXO5, PTGDR, MKRN2OS, ELFN1, CCS, TNRC18, BCL9L, ZNF385C, SLC18A1, PRELP, RIMBP2, HAS3, PPM1B, SPSB3, ARHGEF2, GARIN5A, ZWILCH, DHRS1, STRA6, ODAD1, MINDY1, EFTUD2, ZPBP, PGA4, ROBO2, COL2A1, LRP1, ATP2C2, ALX4, TIFAB, VAMP2, SLC2A6, PFKFB4, CYP26B1, ZNF385A, IQSEC2, DNAJB13, VCY, TJAP1, RAD50, TERB1, PPP3R1, RHOBTB2, CEACAM5, DEXI, LARP1, DCAF12, SOX9, HIRIP3, PKHD1, TBC1D3K, MAST3, ATAD3A, HS3ST3A1, AHSP, NEXN, SEMA4B, ZNF17, LAIR1, NPIPA1, MBD6, MYO19, PTGES3L-AARSD1, SLC26A9, RHOB, TBC1D3B, CD164L2, NUGGC, MFAP4, LMF2, CACNG2, SLC9A5, KRTAP13-4, PROK1, OSMR, SRC, ARHGAP39, MARK2, LEPROT, HNMT, RGS7, WWC3, IL11, FAM170B, BAGE5, JPH2, LMCD1, RPL18A, PPAN, DHX37, RPL24, KCTD13, RPUSD3, LAMA3, NDRG2, HLA-G, TBC1D3C, SETD4, DMTN, ECT2L, DEF6, TBC1D3, SPIRE2, SLC51B, BICDL1, PABIR3, LCNL1, SOCS6, HOOK2, LNX1, ADAD1, PFN3, FAM131C, UNC5B, NUP205, ZSWIM4, C4BPA, IYD, GOLGA8A, TGFBR3L, GRID1, TAC3, NPPA, COX11, FOXP4, DLK2, CIDEB, OTOG, NXPH1, ADISSP, NBL1, ADAMTS10, LRRTM3, ARMC10, TMEM31, PCDHA10, EEF2KMT, RASL11A, EXD3, DLL3, RSPO4, FGFR1OP2, OR13H1, GIPR, WDR86, CD74, COQ9, LARGE2, KRTAP10-6, SLC35B2, PHF1, ZNF518A, MAPK8IP2, VCX, ZNF573, QRFP, ZFAND5, CACNA1A, FZD10, CD276, PPIF, ALPL, ACY1, CLDN7, NOS3, PAK6, MRTFA, MMAB, MSH4, PYCR1, HCFC2, BCAS1, BPIFA2, FZD1, SERAC1, COL5A3, SEZ6L2, NRG4, SIGLEC14, CASKIN2, SLC6A16, CUEDC2, SIKE1, CCT6B, MUL1, NONO, FNDC11, PCNX3, SLC29A4, ERMARD, RAF1, CLEC18A, ESPL1, MAPK12, ZFYVE28, ERFE, NPIPB5, TCF7L1, HDX, CALB1, HPN, TLR9, SCAPER, MEIOSIN, DCLK3, UBTD1, DCANP1, TRIM28, KCNK5, RXRA, CARD10, KLHL38, PRMT6, ZMAT3, LRRC24, MYOD1, NECAB2, EID1, LENG8, TBC1D3F, CALCOCO1, KRTAP5-3, TESK1, TRPT1, GLRA3, PNPLA2, SLC45A1, TTC5, POLR2A, STT3A, ADAM18, ACBD7, PTMS, MYT1, WT1, NPIPA8, C1orf35, NLN, SYNM, PECAM1, ZNF365, SNAPC4, PLEKHH3, LAD1, ZNF319, MPG, ZAP70, DMRT3, ANGPTL6, TARP, NIF3L1, SDHD, FAM149A, COL11A2, MNX1, MVK, PPP1R16A, TBC1D3E, ATG101, ANKRD34C, SHISA5, MGAT5B, CHKA, TMED7, ZBTB32, OR8B2, PAX4, TNFRSF25, ZBTB17, B3GNT4, FAM163B, PLXNB2, SLC51A, LDLRAD2, CPNE2, GRK2, ARL8B, RASSF3, IDH3G, PRMT7, ARPC4, MEGF8, PXMP4, AJM1, NME9, MAL2, CTSW, KRTAP10-10, MIB2, PROSER3, TSLP, TIMP1, DGKQ, BIN1, TJP3, CCR7, APLP1, NPIPA5, COL7A1, SLC17A9, CHRND, NQO2, TP53TG3C, CLDN20, INPP5J, UPB1, CLN5, PCDH11X, NCKAP1L, DDX54, GGTLC1, TBX3, ZNF143, MPLKIP, DPT, TOX2, ACAP2, XBP1, SLC25A27, ITPRIP, DDX23, EME2, SALL2, MED16, HS3ST3B1, TMEM230, TFAM, NKX2-3, ISCA1, ETV2, KCNN3, ZNHIT3, CALML3, TNXB, AEN, MAB21L2, C6orf47, TPSB2, BDKRB2, ZCCHC7, PDE2A, CWC27, NSMF, SCIN, RRBP1, TOX, PRB4, MS4A14, MNAT1, P2RX6, NUMBL, NRROS, ADAM11, ZC3H18, EFCAB3, PEX3, HCN2, MCU, OGDH, CCDC106, NT5C3B, DAB2IP, DCP1B, PTK2B, PLXNB1, GCHFR, GSTT2, SPTA1, SLC16A12, KRT16, NUDT22, IER5, CNTNAP1, CDC42EP1, PIGN, AMELY, SNRPN, MIDN, ESRP1, SLC19A3, RWDD4, SYT6, CEP170B, GPSM3, JUND, NDUFB9, TMEM266, PARVG, UBE3A, PPAN-P2RY11, NPIPA2, IL17F, CEP97, PPDPF, ZNF605, PRKAA2, ZNF710, NPM1, TMC8, CDK9, DDX24, UBE2Q1, KRT8, NHSL3, MUC19, EMC10, COLGALT1, BCL6B, CISD3, ABTB2, NT5C1B-RDH14, CDC27, GPR12, VN1R4, SCNN1D, PLVAP, DACT3, HMGB2, RAB43, ID2, IL12B, TSGA10IP, NGFR, MPZL1, CUL4A, HDDC2, RAB32, SLC24A5, WHR1, PBXIP1, GGH, COL16A1, LRP5, IQCF6, NSG2, PPM1M, C8G, PDE6D
